Gene lists read by software from the paper's tables and supplementary files (Rummagene). Names were converted to human gene symbols, whatever the organism studied; row order is not kept.

Genes (21): A2M, CCL24, CHI3L1, CSN1S1, CSN2, CSN3, ECEL1, GP2, GPX3, ITIH4, LBP, MICAL2, MT1X, PAEP, S100A12, S100A8, S100A9, SCGB1A1, SDS, SOCS3, SPP1
Column: 12711_2017_319_MOESM10_ESM.xlsx-Sheet1-Unnamed_1; 12711_2017_319_MOESM10_ESM.xlsx-Sheet2-Unnamed_1
Caption: complex traits. For instance, a highly up-regulated genomic feature with 34 DEG (FDR < **10**)  Additional file 10: Table S15. The 34 up-regulated genes associated with protein yield. The data represent the detailed information of the 34 highly up-regulated genes detected in the liver at 48h post intra-mammary infection (IMI)

Paper: PMC5427631
